Paper: PMC4336237
Source: Rummagene, which extracts columns of genes from supplementary tables. Genes are given as human symbols even where the study used another organism, and not in the table's order.

Column: NIHMS637127-supplement-supp_table3.xlsx-TERA_combined_exp_filtered-NE_gene
Caption: **Supplementary Table 3**
Genes (194): ARX, ATF2, ATF3, ATF4, ATF5, BARHL1, BCL6, CDC5L, CEBPB, CEBPD, CENPB, CLOCK, CNOT3, CREB1, CREB3, CREB3L1, CTCF, CTF1, CTNNB1, CUX1, DEAF1, DMRT3, E2F1, E2F3, E2F4, E2F7, E4F1, EGR1, EGR2, ELF1, ELF2, ELF3, ELK1, EMX1, EMX2, EP300, ERF, ESRRA, ETS2, ETV1, ETV2, FOSL1, FOXG1, FOXJ1, FOXJ2, FOXJ3, FOXO4, FOXP1, GABPB1, GLI2, GLI3, GMEB2, GTF2IRD1, GZF1, HES1, HES5, HEY1, HIF1A, HINFP, HMGA2, HOMEZ, HSF1, HSF2, ID4, IKZF2, INSM1, IRF2, IRF3, IRF7, IRF9, JDP2, JUN, KLF13, KLF15, KLF16, KLF3, KLF4, LHX2, LMO2, MAF, MAFF, MAFK, MAX, MAZ, MECOM, MECP2, MEF2A, MEIS1, MEIS3, MNT, MSX1, MYBL2, MYC, MZF1, NFATC1, NFE2L1, NFKB1, NFKB2, NFYA, NFYC, NHLH1, NR1H2, NR1H3, NR2C2, NR2F1, NR2F6, NR4A1, NR6A1, NRF1, OTX2, PATZ1, PAX3, PAX6, PBX1, PEBP1, PLAG1, POLR3A, POU3F1, POU3F2, POU3F3, POU6F1, POU6F2, RARA, RARG, RBPJ, RELA, REST, RFX1, RFX4, RFX5, RXRA, SATB1, SF1, SIX3, SMAD3, SMAD4, SNAI2, SOX15, SOX2, SOX21, SOX4, SOX5, SOX9, SP1, SREBF1, SREBF2, SRF, STAT1, STAT3, STAT5B, TCF12, TCF3, TCF4, TCF7L1, TEAD2, TEAD3, TEF, TERF1, TFAP2B, TFAP2C, TFAP4, TFCP2, TGIF1, THRA, TP53, TRIM26, USF1, VBP1, XBP1, YY1, ZBTB16, ZBTB33, ZBTB7A, ZBTB7B, ZEB1, ZFP42, ZIC1, ZNF143, ZNF148, ZNF219, ZNF23, ZNF232, ZNF263, ZNF282, ZNF410, ZNF423, ZNF524, ZNF628, ZNF652, ZNF740, ZNF75A, ZNF784, ZNF85, ZSCAN16

Column: NIHMS637127-supplement-supp_table3.xlsx-TERA_combined_exp_filtered-ERG_gene
Caption: **Supplementary Table 3**
Genes (185): ARX, ATF1, ATF2, ATF3, ATF4, ATF5, ATF6, BARHL1, BCL6, BMAL1, CDC5L, CEBPB, CEBPG, CENPB, CLOCK, CNOT3, CREB1, CREB3, CTCF, CTF1, CTNNB1, CUX1, DEAF1, DMRT3, E2F1, E2F3, E2F4, E2F7, E4F1, EGR1, EGR2, ELF1, ELF2, ELK1, EMX2, EN1, EP300, ERF, ESRRA, ETS2, ETV1, FOSL1, FOXB1, FOXG1, FOXJ1, FOXJ2, FOXJ3, FOXO4, FOXP1, GABPB1, GLI2, GLI3, GLIS3, GMEB2, GTF2IRD1, GZF1, HES1, HES5, HEY1, HIF1A, HINFP, HMGA2, HOMEZ, HSF1, HSF2, IKZF2, IRF3, IRF7, IRF9, JDP2, JUN, KLF13, KLF15, KLF3, LEF1, LHX2, MAF, MAFF, MAFK, MAX, MAZ, MECOM, MECP2, MEF2A, MEIS1, MEIS3, MGA, MNT, MSX1, MYBL2, MYC, MZF1, NFATC1, NFE2L1, NFKB1, NFKB2, NFYA, NFYC, NR1H2, NR1H3, NR2C2, NR2E1, NR2F1, NR2F6, NR4A1, NR6A1, NRF1, OTX2, PATZ1, PAX3, PAX6, PBX1, PEBP1, PLAG1, POLR3A, POU3F1, POU3F2, PRDM4, RARA, RBPJ, RELA, REST, RFX1, RFX2, RFX5, RXRA, SATB1, SF1, SIX3, SMAD3, SMAD4, SOX15, SOX2, SOX21, SOX4, SOX5, SOX8, SOX9, SP1, SP4, SREBF1, SREBF2, SRF, STAT1, STAT3, STAT5B, TCF12, TCF3, TCF4, TCF7L1, TEAD2, TEAD3, TEF, TERF1, TFAP4, TFCP2, TGIF1, THRA, TP53, TRIM26, USF1, VBP1, XBP1, YY1, ZBTB16, ZBTB33, ZBTB7A, ZEB1, ZIC1, ZNF143, ZNF148, ZNF219, ZNF23, ZNF232, ZNF263, ZNF282, ZNF410, ZNF423, ZNF628, ZNF652, ZNF740, ZNF75A, ZNF784, ZNF85, ZSCAN16

Column: NIHMS637127-supplement-supp_table3.xlsx-TERA_combined_exp_filtered-MRG_gene
Caption: **Supplementary Table 3**
Genes (193): ARX, ATF1, ATF2, ATF4, ATF5, ATF6, BARHL2, BCL6, BMAL1, CDC5L, CEBPB, CEBPG, CENPB, CLOCK, CNOT3, CREB1, CREB3, CTCF, CTNNB1, CUX1, DEAF1, DLX1, DMRT3, E2F1, E2F3, E2F4, E2F7, E4F1, EGR1, ELF1, ELF2, ELK1, EMX1, EMX2, EOMES, EP300, ESRRA, ETV1, ETV2, ETV4, FOXG1, FOXJ1, FOXJ2, FOXJ3, FOXO4, FOXP1, GABPB1, GBX2, GLI2, GLI3, GLIS3, GMEB2, GTF2IRD1, GZF1, HES1, HES5, HEY1, HIF1A, HINFP, HMGA2, HOMEZ, HSF1, HSF2, INSM1, IRF2, IRF3, IRF7, IRF9, JDP2, JUN, KLF13, KLF3, LEF1, LHX2, LHX9, LMO2, MAF, MAFF, MAX, MAZ, MECOM, MECP2, MEF2A, MEIS1, MEIS3, MNT, MYBL2, MYC, MZF1, NEUROD1, NEUROG2, NFATC1, NFE2L1, NFIA, NFKB2, NFYA, NFYC, NHLH1, NR1H2, NR2C2, NR2F1, NR2F6, NR4A1, NR4A2, NRF1, OLIG1, OTX2, PATZ1, PAX3, PAX6, PAX7, PBX1, PEBP1, POLR3A, POU2F2, POU3F2, POU3F3, POU3F4, POU6F1, PRDM4, PRRX1, RARA, RARG, RBPJ, RELA, REST, RFX1, RFX4, RFX5, RORA, RREB1, RXRA, SATB1, SCRT2, SF1, SIX3, SMAD3, SMAD4, SOX2, SOX21, SOX4, SOX5, SOX9, SP1, SP8, SREBF1, SREBF2, SRF, STAT1, STAT3, STAT5B, TBR1, TCF12, TCF3, TCF4, TCF7L1, TEAD2, TEAD3, TEF, TERF1, TFAP2C, TFAP4, TFCP2, TGIF1, THRA, TP53, TRIM26, USF1, VAX1, VBP1, XBP1, YY1, ZBTB33, ZBTB7A, ZEB1, ZIC3, ZNF143, ZNF148, ZNF219, ZNF23, ZNF232, ZNF263, ZNF282, ZNF410, ZNF423, ZNF524, ZNF628, ZNF652, ZNF740, ZNF75A, ZNF784, ZNF85, ZSCAN16

Column: NIHMS637127-supplement-supp_table3.xlsx-TERA_combined_exp_KD_filtered-NE_gene
Caption: **Supplementary Table 3**
Genes (187): ARX, ATF1, ATF2, ATF4, ATF5, BCL6, BRF1, CDC5L, CEBPB, CEBPD, CENPB, CLOCK, CNOT3, CREB1, CREB3, CREB3L1, CTCF, CTF1, CTNNB1, CUX1, DBP, DEAF1, DMRT3, E2F1, E2F3, E2F4, E2F7, E4F1, EGR1, ELF1, ELF2, ELF3, ELK1, EMX1, EP300, ESRRA, ETS2, ETV2, ETV5, FOSL1, FOXG1, FOXJ1, FOXJ2, FOXJ3, FOXK1, FOXO4, FOXP1, GABPB1, GLI2, GLI3, GMEB2, GTF2IRD1, GZF1, HES1, HES5, HEY1, HIF1A, HINFP, HMGA2, HOMEZ, HSF1, HSF2, IKZF2, INSM1, IRF2, IRF3, IRF7, IRF9, JDP2, JUN, KLF13, KLF15, KLF3, LEF1, LHX2, LMO2, MAF, MAFF, MAX, MAZ, MECOM, MECP2, MEF2A, MEIS1, MEIS2, MNT, MSX1, MYBL2, MYC, MZF1, NFATC1, NFE2L1, NFKB1, NFKB2, NFYA, NFYC, NHLH1, NR1H2, NR2C2, NR2F1, NR2F6, NR4A1, NR6A1, NRF1, OTX2, PATZ1, PAX3, PAX6, PBX1, PEBP1, PKNOX2, PLAG1, POU3F1, POU3F2, POU3F3, POU6F1, POU6F2, RARA, RBPJ, RELA, REST, RFX1, RFX4, RXRA, SATB1, SF1, SIX3, SMAD3, SMAD4, SNAI2, SOX15, SOX21, SOX4, SOX5, SOX8, SOX9, SP1, SP8, SREBF1, SREBF2, SRF, STAT1, STAT3, STAT5B, TCF12, TCF3, TCF4, TCF7L1, TEAD2, TEAD3, TEF, TERF1, TFAP2B, TFAP4, TFCP2, TGIF1, THRA, TP53, TRIM26, USF1, VBP1, XBP1, YY1, ZBTB16, ZBTB33, ZBTB7A, ZBTB7B, ZEB1, ZFP42, ZIC1, ZNF143, ZNF148, ZNF219, ZNF23, ZNF232, ZNF263, ZNF282, ZNF410, ZNF423, ZNF524, ZNF628, ZNF652, ZNF740, ZNF75A, ZNF784, ZNF85, ZSCAN16

Column: NIHMS637127-supplement-supp_table3.xlsx-TERA_combined_exp_KD_filtered-ERG_gene
Caption: **Supplementary Table 3**
Genes (182): ARX, ATF2, ATF3, ATF4, ATF5, ATF6, BCL6, BMAL1, BRF1, CDC5L, CEBPB, CEBPG, CENPB, CLOCK, CNOT3, CREB1, CREB3, CTCF, CTF1, CTNNB1, CUX1, DEAF1, DMRT3, E2F1, E2F3, E2F4, E2F7, E4F1, EGR2, ELF1, ELF2, ELK1, EMX2, EN1, EP300, ESRRA, ETS2, ETV1, ETV5, FOSL1, FOXB1, FOXG1, FOXJ1, FOXJ2, FOXJ3, FOXO4, FOXP1, GABPB1, GLI2, GLI3, GLIS3, GMEB2, GTF2IRD1, GZF1, HES1, HES5, HEY1, HIF1A, HINFP, HMGA2, HOMEZ, HSF1, HSF2, ID4, IKZF2, IRF3, IRF7, IRF9, JDP2, JUN, KLF13, KLF15, KLF3, LEF1, LHX2, MAF, MAFF, MAX, MAZ, MECOM, MECP2, MEF2A, MEIS1, MEIS2, MGA, MNT, MSX1, MYBL2, MYC, MZF1, NFATC1, NFE2L1, NFKB1, NFKB2, NFYA, NFYC, NR1H2, NR2C2, NR2E1, NR2F1, NR2F6, NR4A1, NR6A1, NRF1, OTX2, PATZ1, PAX3, PAX6, PBX1, PEBP1, PKNOX2, PLAG1, POU3F1, POU3F2, PRDM4, RARA, RARB, RBPJ, RELA, REST, RFX1, RFX2, RFX5, RXRA, SATB1, SF1, SIX3, SMAD3, SMAD4, SOX15, SOX2, SOX21, SOX4, SOX5, SOX9, SP1, SP8, SREBF1, SREBF2, SRF, STAT1, STAT3, STAT5B, TCF12, TCF3, TCF4, TCF7L1, TEAD1, TEAD2, TEF, TERF1, TFAP4, TFCP2, TGIF1, THRA, TP53, TRIM26, USF1, VBP1, XBP1, YY1, ZBTB16, ZBTB33, ZBTB7A, ZEB1, ZIC1, ZNF143, ZNF148, ZNF219, ZNF23, ZNF232, ZNF263, ZNF282, ZNF410, ZNF423, ZNF628, ZNF652, ZNF740, ZNF75A, ZNF784, ZNF85, ZSCAN16

Column: NIHMS637127-supplement-supp_table3.xlsx-TERA_combined_exp_KD_filtered-MRG_gene
Caption: **Supplementary Table 3**
Genes (192): ARX, ATF2, ATF3, ATF4, ATF5, ATF6, BARHL2, BCL6, BMAL1, BRF1, CDC5L, CEBPB, CEBPG, CENPB, CLOCK, CNOT3, CREB1, CREB3, CTCF, CTNNB1, CUX1, DBP, DEAF1, DLX1, DMRT3, E2F1, E2F3, E2F4, E2F7, E4F1, EGR1, ELF1, ELF2, ELK1, EMX2, EOMES, EP300, ESRRA, ETV1, ETV2, ETV4, FOXG1, FOXJ1, FOXJ2, FOXJ3, FOXK1, FOXO4, FOXP1, GABPB1, GBX2, GLI2, GLIS3, GMEB2, GTF2IRD1, GZF1, HES1, HES5, HEY1, HIF1A, HINFP, HMGA2, HOMEZ, HSF1, HSF2, INSM1, IRF2, IRF3, IRF7, IRF9, JDP2, JUN, KLF13, KLF3, LEF1, LHX2, LHX9, LMO2, MAF, MAFF, MAX, MAZ, MECOM, MECP2, MEF2A, MEIS1, MEIS2, MNT, MYBL2, MYC, MZF1, NEUROD1, NEUROG2, NFATC1, NFE2L1, NFIA, NFKB2, NFYA, NFYC, NHLH1, NR1H2, NR1H3, NR2C2, NR2F1, NR2F6, NR4A1, NR4A2, NRF1, OLIG1, OTX2, PATZ1, PAX3, PAX6, PAX7, PBX1, PEBP1, POU2F2, POU3F2, POU3F3, POU3F4, POU6F1, PRDM4, PRRX1, RARA, RBPJ, RELA, REST, RFX1, RFX4, RORA, RREB1, RXRA, SATB1, SCRT2, SF1, SIX3, SMAD3, SMAD4, SOX2, SOX21, SOX4, SOX5, SOX9, SP1, SP8, SREBF1, SREBF2, SRF, STAT1, STAT3, STAT5B, TBR1, TCF12, TCF3, TCF4, TCF7L1, TEAD1, TEAD2, TEF, TERF1, TFAP2C, TFAP4, TFCP2, TGIF1, THRA, TP53, TRIM26, USF1, VAX1, VBP1, XBP1, YY1, ZBTB33, ZBTB7A, ZEB1, ZIC3, ZNF143, ZNF148, ZNF219, ZNF23, ZNF232, ZNF263, ZNF282, ZNF410, ZNF423, ZNF524, ZNF628, ZNF652, ZNF740, ZNF75A, ZNF784, ZNF85, ZSCAN16

Column: NIHMS637127-supplement-supp_table3.xlsx-motif-gene_mapping_K27ac-gene_motif
Caption: **Supplementary Table 3**
Genes (523): AHR, AIRE, ALX1, ALX3, ALX4, AR, ARID5B, ARX, ASCL2, ATF1, ATF2, ATF3, ATF4, ATF5, ATF6, ATF7, ATOH1, BARHL1, BARHL2, BARX1, BARX2, BATF3, BCL6, BCL6B, BDP1, BHLHA15, BHLHE22, BHLHE23, BHLHE40, BHLHE41, BMAL1, BRF1, CDC5L, CDX1, CDX2, CEBPA, CEBPB, CEBPD, CEBPE, CEBPG, CENPB, CLOCK, CNOT3, CREB1, CREB3, CREB3L1, CREB5, CREM, CTCF, CTF1, CTNNB1, CUX1, CUX2, DBP, DEAF1, DLX1, DLX2, DLX4, DMBX1, DMRT1, DMRT2, DMRT3, DRGX, DUXA, E2F1, E2F2, E2F3, E2F4, E2F7, E2F8, E4F1, EBF1, EGR1, EGR2, EGR3, EGR4, EHF, ELF1, ELF2, ELF3, ELF4, ELF5, ELK1, ELK3, ELK4, EMX1, EMX2, EN1, EN2, EOMES, EP300, ERF, ERG, ESR1, ESR2, ESRRA, ESRRB, ESRRG, ETS1, ETS2, ETV1, ETV2, ETV3, ETV4, ETV5, ETV6, ETV7, FEV, FIGLA, FLI1, FOS, FOSL1, FOXA1, FOXA2, FOXB1, FOXC1, FOXC2, FOXD1, FOXD2, FOXD3, FOXF2, FOXG1, FOXI1, FOXJ1, FOXJ2, FOXJ3, FOXK1, FOXL1, FOXL2, FOXN1, FOXO1, FOXO3, FOXO4, FOXO6, FOXP1, FOXP3, GABPA, GABPB1, GABPB2, GATA1, GATA2, GATA3, GATA4, GBX2, GCM1, GCM2, GFI1, GLI1, GLI2, GLI3, GLIS1, GLIS2, GLIS3, GMEB2, GRHL1, GTF2IRD1, GZF1, HAND1, HES1, HES5, HES7, HESX1, HEY1, HEY2, HIC1, HIF1A, HINFP, HLF, HMGA2, HMX1, HMX3, HNF1A, HNF1B, HNF4A, HNF4G, HOMEZ, HOXA1, HOXA10, HOXA11, HOXA13, HOXA3, HOXA4, HOXA5, HOXA6, HOXA7, HOXA9, HOXB13, HOXB3, HOXB4, HOXB6, HOXB8, HOXB9, HOXC10, HOXC11, HOXC12, HOXC13, HOXC4, HOXC5, HOXC8, HOXC9, HOXD1, HOXD11, HOXD12, HOXD13, HOXD3, HOXD8, HSF1, HSF2, HSF4, HSFY2, ID4, IKZF1, IKZF2, IKZF3, INSM1, IRF1, IRF2, IRF3, IRF4, IRF5, IRF7, IRF8, IRF9, IRX4, ISX, ITGB2, JDP2, JUN, KLF13, KLF14, KLF15, KLF16, KLF3, KLF4, LEF1, LHX2, LHX6, LHX9, LMO2, LMX1A, MAF, MAFF, MAFG, MAFK, MAX, MAZ, MECOM, MECP2, MEF2A, MEF2B, MEF2C, MEF2D, MEIS1, MEIS2, MEIS3, MEOX1, MEOX2, MESP1, MGA, MLX, MLXIPL, MNT, MNX1, MSC, MSX1, MSX2, MTF1, MYB, MYBL1, MYBL2, MYC, MYF6, MYOD1, MYOG, MZF1, NEUROD1, NEUROD2, NEUROD4, NEUROG2, NFAT5, NFATC1, NFE2, NFE2L1, NFE2L2, NFIA, NFIB, NFIL3, NFIX, NFKB1, NFKB2, NFYA, NFYB, NFYC, NHLH1, NKX2-1, NKX2-2, NKX2-3, NKX2-5, NKX3-1, NKX6-1, NR0B1, NR1H2, NR1H3, NR1H4, NR1I2, NR2C2, NR2E1, NR2E3, NR2F1, NR2F6, NR3C1, NR3C2, NR4A1, NR4A2, NR5A2, NR6A1, NRF1, NRL, OLIG1, OLIG2, OLIG3, ONECUT1, ONECUT2, ONECUT3, OR5I1, OTP, OTX1, OTX2, PATZ1, PAX1, PAX2, PAX3, PAX4, PAX5, PAX6, PAX7, PAX9, PBX1, PDX1, PEBP1, PGR, PHOX2A, PHOX2B, PITX1, PITX2, PITX3, PKNOX1, PKNOX2, PLAG1, POLR3A, POU1F1, POU2AF1, POU2F1, POU2F2, POU2F3, POU3F1, POU3F2, POU3F3, POU3F4, POU4F1, POU4F2, POU4F3, POU5F1, POU6F1, POU6F2, PPARA, PPARG, PRDM1, PRDM4, PROP1, PROX1, PRRX1, RARA, RARB, RARG, RBPJ, REL, RELA, REST, RFX1, RFX2, RFX3, RFX4, RFX5, RORA, RREB1, RUNX1, RUNX2, RUNX3, RXRA, RXRB, RXRG, SATB1, SCRT1, SCRT2, SF1, SIX1, SIX2, SIX3, SIX6, SMAD1, SMAD3, SMAD4, SMAD5, SNAI2, SOX10, SOX14, SOX15, SOX18, SOX2, SOX21, SOX4, SOX5, SOX7, SOX8, SOX9, SP1, SP2, SP3, SP4, SP8, SPDEF, SPI1, SPIB, SPIC, SREBF1, SREBF2, SRF, SRY, STAT1, STAT3, STAT4, STAT5A, STAT5B, TAL1, TBR1, TBX1, TBX15, TBX18, TBX19, TBX2, TBX20, TBX21, TBX22, TBX4, TBX5, TBXT, TCF12, TCF21, TCF3, TCF4, TCF7L1, TEAD1, TEAD2, TEAD3, TEF, TERF1, TFAP2A, TFAP2B, TFAP2C, TFAP4, TFCP2, TFCP2L1, TFE3, TFEB, TFEC, TGIF1, TGIF2, TGIF2LX, THRA, THRB, TP53, TP63, TP73, TRIM26, TWIST1, TWIST2, UNCX, USF1, USF2, VAX1, VAX2, VBP1, VDR, VENTX, WT1, XBP1, YY1, YY2, ZBED1, ZBTB16, ZBTB33, ZBTB49, ZBTB6, ZBTB7A, ZBTB7B, ZBTB7C, ZEB1, ZFP42, ZIC1, ZIC3, ZIC4, ZKSCAN3, ZNF143, ZNF148, ZNF219, ZNF23, ZNF232, ZNF263, ZNF282, ZNF350, ZNF410, ZNF423, ZNF524, ZNF628, ZNF652, ZNF713, ZNF740, ZNF75A, ZNF784, ZNF85, ZSCAN16, ZSCAN4

Column: NIHMS637127-supplement-supp_table4.xlsx-All_stages_KD_0_05_results-Gene
Caption: Extended Data Fig. 3a, **Supplementary Table 4**
Genes (185): ARNT2, ATF3, ATF4, ATF5, ATOH8, BARHL1, BAZ2B, BCL11B, BCL6, BOLA3, CBX2, CENPB, CHD2, CHD7, CIC, CREB3, CREM, CTNNB1, CUX2, DACH1, DDIT3, DMRTA1, DSP, E2F4, EBF4, EGR1, EGR2, EMX2, EN2, EOMES, ERF, ETV4, ETV5, EZH2, FAM171B, FEZF2, FOS, FOXG1, FOXM1, FOXN3, FOXO3, FOXP4, GBX2, GLI3, GPATCH8, H1-0, HES4, HES5, HEY1, HMGA2, HMGB2, HOPX, HOXB2, ID1, ID2, ID3, ID4, IRX3, ISL1, JDP2, JUN, KLF10, KLF13, LCOR, LGR4, LHX2, LHX5, LIN28B, MAF, MAX, MEIS1, MEIS2, MEIS3, MGMT, MXI1, MYBL1, MYBL2, MYCN, NANOG, NCOR2, NEUROD4, NEUROG2, NFATC4, NFE2L2, NFIA, NFIB, NFIL3, NFKB1, NFRKB, NPAS3, NR2F1, NR2F2, NR3C1, NR4A1, NR6A1, OLIG2, OTX1, PBRM1, PBX1, PBX2, PBX3, PLAGL1, PLXNA2, PLXNA3, PLXNB2, PLXNB3, PLXND1, POU3F2, PRDM4, RC3H2, RCOR2, RELA, REST, RFX4, RFX5, RGS6, RPA2, RXRA, RXRB, SALL1, SALL2, SALL3, SIX3, SIX4, SIX5, SKI, SKIDA1, SLC2A4RG, SOX1, SOX11, SOX2, SOX21, SOX8, SREBF1, TBR1, TCF12, TCF25, TCF4, TEAD3, TERF2IP, TFAP2A, TFAP2B, TGIF1, TGIF2, THRA, TOX3, TSC22D3, TSHZ1, TTF1, TWIST1, VEZF1, XBP1, YBX3, YY1, ZBED1, ZBTB16, ZBTB20, ZBTB7B, ZEB1, ZEB2, ZFHX4, ZFP36, ZFP36L1, ZIC1, ZIC2, ZIC3, ZIC4, ZIC5, ZMAT1, ZNF148, ZNF219, ZNF292, ZNF385B, ZNF423, ZNF428, ZNF436, ZNF441, ZNF503, ZNF521, ZNF579, ZNF608, ZNF618, ZNF664, ZNF69, ZSCAN18

Column: NIHMS637127-supplement-supp_table4.xlsx-Raw_shRNA_counts-Target_Gene_Symbol
Caption: Extended Data Fig. 3a, **Supplementary Table 4**
Genes (244): AFF4, ARID3A, ARNT2, ARX, ASCL1, ASCL2, ATF3, ATF4, ATF5, ATOH8, BARHL1, BAZ2B, BCL11B, BCL6, BOLA3, CBFB, CBX2, CEBPB, CEBPG, CENPB, CHD2, CHD7, CIC, CREB1, CREB3, CREM, CTNNB1, CUX1, CUX2, DACH1, DDIT3, DEAF1, DLX1, DMRT3, DMRTA1, DSP, E2F4, EBF4, EGR1, EGR2, EGR3, EMX2, EN2, EOMES, ERF, ETV1, ETV4, ETV5, EZH2, FAM171B, FEZF1, FEZF2, FOS, FOSB, FOSL2, FOXG1, FOXM1, FOXN3, FOXO3, FOXP4, GBX2, GLI3, GPATCH8, H1-0, H1-2, HES1, HES4, HES5, HES6, HEY1, HIF1A, HMGA1, HMGA2, HMGB2, HOPX, HOXB2, ID1, ID2, ID3, ID4, INSM1, IRX1, IRX3, IRX5, ISL1, JDP2, JUN, JUNB, JUND, KLF10, KLF13, KLF6, KNTC1, LCOR, LGR4, LHX2, LHX5, LIN28B, MAF, MAX, MAZ, MEIS1, MEIS2, MEIS3, MEOX2, MGMT, MXD4, MXI1, MYBL1, MYBL2, MYC, MYCN, NANOG, NCOR2, NEUROD1, NEUROD4, NEUROG2, NFATC4, NFE2L2, NFIA, NFIB, NFIL3, NFKB1, NFRKB, NPAS3, NR2C1, NR2F1, NR2F2, NR2F6, NR3C1, NR4A1, NR6A1, OLIG1, OLIG2, OTX1, OTX2, PAX6, PBRM1, PBX1, PBX2, PBX3, PDS5B, PLAGL1, PLXNA2, PLXNA3, PLXNB2, PLXNB3, PLXND1, POU3F2, POU3F3, POU5F1, PRDM4, RC3H2, RCOR2, RELA, REST, RFX4, RFX5, RFXANK, RGS6, RPA2, RXRA, RXRB, SALL1, SALL2, SALL3, SALL4, SIX3, SIX4, SIX5, SKI, SKIDA1, SLC2A4RG, SOX1, SOX11, SOX15, SOX2, SOX21, SOX3, SOX4, SOX8, SOX9, SP5, SP8, SREBF1, TBR1, TCF12, TCF25, TCF4, TEAD3, TERF2IP, TFAP2A, TFAP2B, TFAP2C, TGIF1, TGIF2, THRA, TOX3, TSC22D3, TSHZ1, TTF1, TWIST1, USF2, VEZF1, WNT8B, XBP1, YBX3, YY1, ZBED1, ZBTB16, ZBTB20, ZBTB7B, ZEB1, ZEB2, ZFHX4, ZFP36, ZFP36L1, ZFPM2, ZHX1, ZIC1, ZIC2, ZIC3, ZIC4, ZIC5, ZMAT1, ZMAT4, ZNF148, ZNF219, ZNF292, ZNF385B, ZNF423, ZNF428, ZNF436, ZNF441, ZNF503, ZNF521, ZNF579, ZNF580, ZNF581, ZNF608, ZNF618, ZNF664, ZNF69, ZSCAN18

Column: NIHMS637127-supplement-supp_table2.xlsx-Differential_isoform_expression-gene
Caption: **Supplementary Table 2**
Genes (857): ABCA7, ABCB4, ABCB9, ABCC8, ABCG1, ABHD1, ABL2, ABR, ABRAXAS1, ACAT1, ACBD5, ACHE, ACOX2, ACSL6, ACTN1, ADAM10, ADAM19, ADAP2, ADCY7, ADGRG1, ADGRG6, ADGRL1, AFAP1, AGBL2, AHDC1, AHR, AHSA1, AK2, AK4, AKAP3, AKT2, ALG8, ALG9, ANAPC11, ANGPTL4, ANK1, ANKRD13D, ANKRD53, ANO10, ANO7, ANXA11, AOPEP, AP1B1, AP1G2, AP2B1, AP4B1, APBA2, APEH, APH1A, APOL2, APPL2, ARF1, ARHGAP21, ARHGAP27, ARHGAP28, ARHGEF10, ARHGEF10L, ARHGEF25, ARHGEF3, ARHGEF7, ARMC6, ARPC1B, ARPC3, ARTN, ATF2, ATF7IP2, ATG2A, ATL1, ATP11B, ATP13A2, ATP2B4, ATP6AP2, ATP6V1E1, ATPAF1, ATR, ATRX, ATXN1, ATXN2, BAZ2B, BBS1, BBS9, BCKDK, BECN1, BRCA1, BRCA2, BRF1, BRK1, BRPF3, BSCL2, BTBD2, BTBD3, BTBD8, BZW1, C11orf65, C11orf68, C11orf91, C15orf61, C19orf33, C2orf42, CACNA1E, CACNA2D3, CACNB3, CACTIN, CADM1, CALD1, CALM2, CAMKK2, CAPN11, CAPRIN1, CAPRIN2, CASP10, CBFA2T3, CCDC106, CCDC159, CCDC30, CCDC7, CCDC93, CCKBR, CCNQ, CCNT2, CD46, CD58, CD63, CDC14B, CDC23, CDC42BPA, CDC45, CDH11, CDH24, CDK14, CDK5RAP2, CDKN1C, CELF1, CELF2, CEP128, CEP164, CEP57, CEP78, CEP95, CERS1, CERS5, CFAP20DC, CFAP276, CFAP96, CHCHD7, CHD2, CHEK1, CHMP1A, CHN2, CHRD, CIAPIN1, CIMAP1B, CIRBP, CLASP2, CLEC16A, CLEC18A, CLPTM1, CLTCL1, CLUH, CNDP2, CNGB1, CNOT10, CNOT2, CNRIP1, CNTFR, CNTN1, CNTN6, COL25A1, COL26A1, COMMD4, COMT, COPS7A, COQ2, COX6C, COXFA4, CPLANE1, CPLX2, CPNE2, CRAMP1, CRB3, CRIP1, CRTC2, CRYBG2, CRYGN, CRYZL1, CS, CTNNA1, CTNND2, CTPS1, CTRL, CTSH, CUEDC1, CUL4A, CUL9, CWF19L2, CYB5B, CYFIP2, CYP1A1, CYP2E1, CYTH1, DAPK1, DAXX, DCAF17, DCAF7, DCLK2, DCTN1, DCTN2, DCTN4, DCUN1D4, DDHD1, DDR1, DDT, DDX23, DDX47, DDX5, DDX59, DEF8, DENND2B, DENND3, DENND4C, DENND5A, DEPDC4, DEPDC5, DGKA, DGKZ, DHX38, DIABLO, DIXDC1, DLEC1, DLG2, DMKN, DMTN, DNAJB2, DNMT3A, DNMT3B, DPP3, DRC11, DROSHA, DST, DTNB, DTX2, DUSP15, DYNC1I2, DZANK1, ECH1, ECHDC2, ECSIT, EFCAB6, EFCC1, EGF, EGR2, EHHADH, EHMT2, EIF4E3, EIF4G1, EIF4G3, ELAVL1, ELF2, ELL3, ELMO1, ELMO2, EML3, EML5, ENOX2, ENTPD1, EPB41L2, EPB41L4B, EPN3, ERBB4, ERI3, ESPN, ESRP2, ETF1, ETNPPL, ETV4, EVC2, EVI5, EXO1, EXOG, EXOSC5, EXOSC8, FADS2, FAM107B, FAM117B, FAM149A, FAM161A, FARP1, FAT3, FBXO31, FCHO1, FERMT2, FGF1, FHIP1A, FKBP11, FLOT2, FLT3LG, FLVCR2, FOCAD, FOXK2, FOXP2, FRMD4B, FSTL5, FTH1, FTSJ3, FUT8, FXYD2, GABPB2, GABRA2, GALK1, GALNT3, GALP, GANC, GART, GATM, GFAP, GGH, GGT1, GK, GLI1, GLS2, GMPR2, GNAS, GNL3, GOLGA5, GPN1, GPR75-ASB3, GPS1, GPS2, GPX2, GRIK1, GRSF1, GUK1, GULP1, H4C8, HACL2, HAS3, HDAC10, HDAC11, HDAC6, HDC, HECTD1, HERC3, HERC4, HEXB, HFE, HGSNAT, HIC1, HIF3A, HIPK3, HK1, HLA-C, HLA-DMB, HM13, HMGN4, HOPX, HPS5, HRAS, HSD17B1, HSD17B11, HSD3B7, HSF4, HSPA8, HSPA9, HYAL3, HYKK, IARS2, IFI16, IGFLR1, IKBKB, IL12A, IL4R, IMP4, INTS9, IQGAP2, IQSEC2, IRAK1, IRF3, ISLR2, ITFG2, ITGA2B, ITSN1, IVD, JPT1, KANSL3, KAT7, KBTBD2, KCNK1, KIF16B, KIF24, KIFC3, KLHL7, KLHL8, KLK7, KRTDAP, KTN1, LAMA4, LARP1B, LARP6, LCAT, LEMD2, LETMD1, LIMCH1, LIN9, LLGL2, LMNA, LMO7, LOXL2, LPP, LRCH3, LRRC27, LRRC8D, LRRTM1, LTBP1, LTBP3, LTBP4, LTO1, LY6E, LYRM1, LZTR1, MACROD2, MAGI2, MAN2A2, MAP2K2, MAP2K6, MAP3K13, MAP3K14, MAP4K1, MAPK10, MAPK9, MARK1, MAST4, MATCAP1, MATR3, MCFD2, MCM3, MDC1, MDH1, ME1, MEGF11, MEST, METAP1, METTL21A, METTL22, MFAP3, MGAT5B, MIA2, MICALL2, MIGA2, MKNK1, MLH1, MLH3, MMP28, MOK, MON1A, MON2, MPHOSPH9, MPV17, MRPL30, MRPL38, MRPL4, MRPS28, MSS51, MST1, MTA1, MTCL1, MTERF4, MTHFSD, MTMR2, MTRR, MUC12, MVP, MX1, MX2, MYD88, MYO15B, MYO19, MYO5A, MYOF, NADK2, NAPSA, NARF, NBPF14, NBPF3, NDRG2, NDRG4, NELL2, NEMP1, NEU4, NF1, NFASC, NFIB, NFIX, NGEF, NIN, NLRP2, NOMO2, NPAS2, NPLOC4, NR1H3, NRBP2, NRG1, NSD2, NSG2, NSRP1, NT5C3A, NTAN1, NTF4, NTM, NUDT4, NUMA1, NUP50, OAZ1, OBSCN, OGG1, OPCML, OPLAH, OPRL1, OSBPL6, OTUD7A, P2RX4, PABPC4, PACSIN2, PALB2, PAM16, PAMR1, PAN3, PAPLN, PARP6, PATJ, PBXIP1, PCBP2, PCDHA1, PCGF2, PCLO, PCM1, PCYOX1L, PDE4A, PDE4DIP, PDE9A, PFKFB3, PFKFB4, PFKM, PI4KA, PI4KB, PIANP, PIH1D1, PIP5KL1, PITPNM1, PKD1, PKM, PLCD3, PLD2, PLEKHA5, PLEKHB2, PLEKHG4, PLEKHH3, PLOD2, PNCK, PNMA2, PNPLA3, PNPLA6, POLI, POMT2, PORCN, PPARD, PPFIA4, PPIP5K1, PPM1B, PPM1N, PPP1R42, PPP1R9A, PRCP, PRDM8, PRG2, PRKAG2, PRKCI, PRKDC, PRMT6, PROM1, PROSER1, PRR4, PRR5, PRR5L, PRXL2C, PSIP1, PSMA6, PSME3IP1, PSMG4, PSRC1, PTCH1, PTDSS1, PTGES2, PTK2, PTMA, PTPA, PTPN13, PTPN6, PTPRM, PTPRN2, PTPRU, PTRHD1, PUM1, PVR, PXN, QTGAL, RAB28, RAB3IP, RAB5B, RABGAP1L, RAD21, RAD51D, RAMP3, RAPGEF6, RARA, RASD1, RASSF4, RBM14, RBM39, RBM6, RCOR1, REV3L, RFX7, RFXANK, RHBDD1, RIIAD1, RMDN1, RNF207, RNPEPL1, ROBO2, RPL18A, RPL23A, RPS3, RPS6KL1, RUSC1, RUVBL1, SBNO1, SCARF1, SCFD1, SCNN1A, SCPEP1, SDK1, SECTM1, SEL1L3, SEMA4B, SERF2, SERPINA3, SERPINF2, SFMBT1, SFXN3, SHBG, SHC3, SHISA4, SIDT2, SIL1, SIRAL2, SIRT3, SLAIN1, SLC12A4, SLC1A5, SLC22A31, SLC25A25, SLC25A42, SLC29A2, SLC35A1, SLC35E1, SLC37A3, SLC38A12, SLC38A3, SLC38A6, SLC41A3, SLC44A4, SLC45A2, SLC4A2, SLC4A5, SLC4A8, SLC8A1, SLC9A5, SLC9A6, SLITRK2, SMAD5, SMAD6, SMAGP, SMYD3, SNCAIP, SNRPG, SNX24, SOD3, SORBS1, SORBS2, SOX5, SP110, SPACA6, SPATA20, SPHK2, SPINK7, SPNS2, SPOCD1, SPOCK3, SRC, SRPK1, SSBP2, SSH1, SSH3, SSUH2, ST18, ST6GAL1, ST7, STAG1, STAG2, STARD10, STARD3, STAT3, STAT5A, STAT6, STK11IP, STK3, STRA6, STRADA, STUB1, STXBP2, SUOX, SYNE4, SYNJ1, SYNJ2, SYT17, TACC1, TAF1, TAFA2, TANC1, TBC1D2B, TBC1D8, TBXAS1, TCEAL8, TCF4, TCF7, TCHP, TCIRG1, TCTN1, TDRD3, TECPR1, TECR, TENT5A, TET2, TGFBI, TGFBR1, THNSL1, THNSL2, THOC2, THOC5, THUMPD3, TIA1, TIAM2, TIMM17B, TINF2, TJAP1, TLE2, TLE4, TM9SF1, TMEM254, TMEM260, TMEM267, TMEM53, TMEM62, TMEM67, TMEM80, TNC, TNIP2, TNK1, TNK2, TNNI3, TNRC6B, TNRC6C, TOP3A, TP53, TP53BP1, TP53I11, TRAP1, TRAPPC12, TRERF1, TRIM16, TRIM37, TRIM6, TRPM4, TRPV2, TSC1, TSG101, TTC14, TVP23C, TWF1, TXNRD1, TYW5, U2AF1L4, UBE2E3, UPK3B, UQCC1, USF1, USP19, USP28, USP32, USP47, USP7, USP8, UXS1, VARS1, VEZT, VPS11, VRK2, VWA5B1, WASHC4, WDR1, WDR26, WDR31, WDR45, WDR59, WDR81, WNK2, WRAP73, WWOX, XAB2, XPNPEP1, XRCC6, YIPF3, YTHDF2, YY1AP1, ZBTB35, ZBTB38, ZC3H14, ZC3H6, ZDHHC11, ZEB2, ZFP28, ZFP64, ZFP90, ZFYVE1, ZHX3, ZMAT1, ZMYM1, ZNF133, ZNF160, ZNF18, ZNF268, ZNF275, ZNF283, ZNF300, ZNF331, ZNF415, ZNF441, ZNF484, ZNF529, ZNF532, ZNF573, ZNF682, ZNF713, ZNF790, ZNF814, ZNF837, ZNF843
